Gene lists read by software from the paper's tables and supplementary files (Rummagene). Names were converted to human gene symbols, whatever the organism studied; row order is not kept.

Genes (7): COL9A3, CNGB1, TMC1, TCTN2, SLC26A4, PHGDH, TECTA
Column: v1.xml-TABLE_2-Gene

Genes (85): RAD50, MTHFR, MEFV, ADAMTS13, GLDN, PHGDH, FBXL4, ARMC9, VWF, FLG, PTS, GPSM2, SLC10A1, SLC26A2, NDUFA12, AGL, NHLRC2, PPP1R15B, RNASEH2C, GBA1, IFT54, CLCN1, TCTN2, FREM1, DPYS, EVC, CFAP44, MAN2B2, HMCN1, GTF2H5, STAT1, GJB2, GAA, ATM, ERCC4, SREBF1, CPAP, GYS2, AP4M1, CYP21A2, ABCD1, CTSF, G6PD, HGD, TECTA, USH2A, COL7A1, PCARE, CNTNAP2, L1CAM, GDF1, IMPG1, AGXT, MYO15A, DNHD1, AIMP2, SPG11, MPZL2, CFTR, GLMN, PNPO, SLC17A5, CDK10, IFT43, ACADS, CNGB1, MMUT, OPN1LW, TMC1, SLC26A4, KIAA0586, MYO18B, CD36, AKAP9, GJA1, LOXHD1, CNGA3, SURF1, COL9A3, COLQ, NDUFAF1, EPHB2, PKHD1, NDUFA10, PIEZO1
Column: MGG3-14-e70365-s003.xlsx-Supplementary_TableS1-Supplementary_Table_S1_ACMG_AMP_evidence_matrix_for_the_90_P_LP_variants

Genes (115): EVC, CFAP44, DNHD1, CYP21A2, MMUT, IFT43, SMPD1, ESPN, GJB2, GHSR, CNTNAP2, ERCC5, PEX26, MAN2B2, USH2A, TK2, VWF, LAMA2, AGXT, DPYS, SURF1, COL9A3, ADCY10, POLR1C, MADD, ABCD1, PTS, ADAMTS13, PHGDH, ZC4H2, AIMP2, FREM1, NDUFAF1, IFT54, GAA, SLC17A5, CLCN1, HOXB1, NHLRC2, GLMN, FLG, L1CAM, MPZL2, CPAP, OPN1LW, ATP6V1B1, PPP1R15B, STAT1, AKAP9, ARMC9, COA5, GPC4, COL7A1, IMPG1, ABCA4, SLC26A2, TLE6, ACADS, CTSF, ADGRV1, LOXHD1, SLC10A1, CNGA3, SPG11, EPHB2, KIAA0586, AGRN, GDF1, NDUFA10, GYS2, RNASEH2C, HERC2, CDK10, PIEZO1, TECTA, ERCC4, GTF2H5, MEFV, GPSM2, AP5Z1, G6PD, NDUFA12, GBA1, CD36, GJA1, COLQ, FBLN5, PKHD1, MYO15A, ATL3, TMPRSS3, HGD, CFTR, RAD50, MIPEP, ATM, PCARE, GLDN, KDM5B, TCTN2, HMCN1, SREBF1, SLC26A4, FBXL4, MYO18B, CNGB1, MYH9, ARNT2, GALC, AP4M1, AGL, TMC1, MTHFR, NTNG2, PNPO
Column: MGG3-14-e70365-s002.xlsx-Supplementary_TableS3-Unnamed_1

Paper: PMC13797193
